Paper: PMC4321090
Source: Rummagene, which extracts columns of genes from supplementary tables. Genes are given as human symbols even where the study used another organism, and not in the table's order.

Column: 476069.f1.xls-Foglio1-Unnamed_1
Caption: Supplementary table 1 shows a complete list of the differentially expressed genes in M1 and M2 cells as obtained by the metastasis specific Real time PCR-based array (see materials and methods, section 2). Data are expressed as fold decrease (a) or increase (b) in M2 compared to M1
Genes (44): CTSL, MMP13, MMP7, TIMP2, RORB, IGF1, CXCR2, SYK, TIMP3, CCL7, ITGA7, MET, TSHR, CXCL12, VEGFA, ITGB3, COL4A2, FN1, CDH1, MYCL, CXCR4, HPSE, MTSS1, EPHB2, CTBP1, MGAT5, MMP3, MCAM, MMP9, TRPM1, CDH6, PLAUR, APC, MMP2, FGFR4, CD44, CTNNA1, RPSA, MMP10, CDH11, FAT1, HGF, MMP11, MDM2

Column: BMRI2015-476069.nxml--Symbol
Caption: vitro model. A complete list of the results obtained is reported in Supplementary Table **1**  Differentially expressed genes in M1 and M2 cells as obtained by the metastasis specific real time PCR-based array (see materials and methods, Section 2). Data are expressed as fold decrease (a) or increase (b) in M2 compared to M1(a)SYKMCAMVEGFACTNNA1ITGB3FAT1HPSECD44TIMP2COL4A2APCPNN pininMMP3MTSS1(b)CDH1MMP2ITGA7CDH6MMP10TIMP3CDH11MMP9MMP11MMP13MMP7MGAT5FN1CTSL1
Genes (27): MTSS1, HPSE, CDH6, MMP10, MMP7, CDH11, ITGA7, FAT1, MCAM, MMP2, APC, CTNNA1, FN1, TIMP3, VEGFA, CD44, COL4A2, ITGB3, MMP9, MGAT5, TIMP2, MMP11, CDH1, MMP13, MMP3, CTSL, SYK
